Paper: PMC11150407 (part 29 of 37)
Gene lists read by software from the paper's tables and supplementary files (Rummagene). Names were converted to human gene symbols, whatever the organism studied; row order is not kept.

Column: 41467_2024_48953_MOESM6_ESM.xlsx-Table_S3-5-Unnamed_84
Genes (189): A2M, AAMP, ABHD5, ADCYAP1, ADORA2B, ADRB2, AFDN, AKAP11, ANKRD1, ANPEP, APOA1, ARHGEF2, ATP2B1, ATP5F1E, BRAF, BRK1, CAB39L, CACNG7, CALCRL, CALR, CCR9, CD247, CD40, CDH24, CDKN1A, CDKN2A, CEBPB, CENPA, CLIP1, CNN2, COL13A1, COL4A2, COX7B, CRLF1, CSNK2A1, CSNK2A2, CTSG, CXCL3, CXCR1, CYP27B1, DET1, DNM1, DTNBP1, DTX3, DTX4, DUSP1, ECSIT, EEA1, EHMT2, EP300, EXOC7, FADD, FCGR2B, FOS, FOXC1, FPR1, GFRA2, GJD2, GLB1, GPR39, GRK4, GSK3A, GSTO1, H2AB3, H2BC15, H2BC26, HBEGF, HDAC7, HLA-DQA1, HLA-DQA2, HRAS, HSPA5, ID2, ID3, IKBKG, IL17B, IL4, INPP5D, ITGA6, ITGAL, ITGAM, ITGAV, KALRN, KCNC2, KCNJ6, KCNQ3, KRAS, KRT10, LDHB, LEFTY2, LIF, MAP2K6, MAP3K7CL, MAPK1, MAPK3, MAPK4, MAPK7, MGAT1, MTOR, NCBP1, NDUFA8, NDUFB3, NDUFS7, NEDD8, NEU3, NFKBIA, NFKBIB, NINL, NME7, NNMT, NUDT21, OR11H1, OR2AG1, ORC5, P2RY14, PAPPA2, PDGFD, PDPK1, PIGH, PIGT, PIK3R1, PIK3R3, PIK3R5, PLCG1, POLE, POU2F1, PPP1CB, PPP2CA, PPP2R2B, PPP3CA, PPP3CB, PRB2, PRKACA, PRKAR1B, PRKAR2A, PRPF18, PSMA5, PSMA7, PSMB3, PTAFR, PTDSS1, PTGER3, PTH1R, RAB3A, RAD51B, RAP1A, RAPGEF4, RARA, RIPK2, RPL35A, RPL36, RPL37, RPS6KB1, SEMA4D, SERPINA1, SGK1, SHC3, SLC18A1, SLC22A16, SLC25A4, SLC41A2, SLC8A1, SMC1A, SOX17, SPRY3, SSRP1, SSTR1, STAT1, SYCE1, TAF6, TAT, TIMP1, TLR5, TLR7, TNFRSF9, TSPAN4, UBA52, UBB, UBC, UBE2E1, UBE2G2, UBE2J1, UBTF, UGT1A7, USP9X, WEE1, WNT7B, YWHAZ, ZNF20

Column: 41467_2024_48953_MOESM6_ESM.xlsx-Table_S3-5-Unnamed_85
Genes (188): AATF, ACOX1, ADAM12, ADORA2A, ADRB3, AKR7A3, AKT1S1, ANAPC11, AP1M1, AP3B1, ARF1, ARHGEF3, ARPC1A, B3GNT7, BBC3, BCL2, BGN, CACNA1S, CAMK2A, CAMK2G, CARD9, CCKAR, CCL3, CCR7, CCR8, CD19, CD36, CENPC, CEP76, CHUK, CITED2, CLDN17, COL4A4, COX7C, CSK, CSNK2A1, CTNNA1, CUEDC2, CXCL6, CXCR2, CXCR3, CXCR6, DYNLL1, DYNLL2, EPN1, EXOC1, FCGR1A, FCGR3A, FEN1, FKBP1A, FPR3, GLP1R, GNG10, GPAT2, GRIA1, GRIK2, GRK4, GSK3B, GTF2H2, H2AC20, HCK, HLA-DQA1, HNRNPUL1, IAPP, IFNA21, IFNA6, IKBKG, IL1B, IL7, INPP5D, IRAK4, ITGA10, ITGAL, ITGB7, ITK, IVL, JUNB, KCNJ9, KCNQ4, KCNS1, KIF9, LIMS1, LRSAM1, MAOB, MAP2K7, MAPK1, MAPK3, MAPT, MMP1, MRPL40, MTOR, MYOT, NDST2, NDUFA7, NDUFB2, NDUFB8, NDUFS6, NEU4, NFKBIA, NLGN3, NUP42, NUP50, OR11H4, ORC2, OSMR, P2RY11, P2RY12, P2RY13, PDGFD, PIGG, PIGS, PIK3CA, PIK3R2, PIK3R3, PIK3R4, PIM1, PLCB2, PLCB3, PLCB4, PLCG1, PLCG2, PLG, PLN, POLR2A, POLR3GL, PPP2R2A, PPP2R3B, PPP3CB, PPP3CC, PRB1, PRDX1, PRKACA, PRKACB, PRPF19, PSIP1, PSMA2, PSMA4, PSMB1, PSMB4, PSME4, PTEN, RAB11A, RAP1B, RAPGEF1, RARA, RBPJ, RET, RGS6, RIPK2, RPA1, RPL13A, RPL23A, RPL36, RPL39, RPS27A, RRAS2, RRM2B, SCN5A, SKP2, SLC18A2, SLC2A4, SLC67A1, SLC6A20, SOS2, SOX9, SPHK2, SPRY2, SPTA1, SRC, SSR3, STK11, SYK, TACR2, TAF5, TERT, TIMP1, TLR6, TRAF6, TRIM28, TTF1, TUBB2B, UBB, UGGT2, UQCRFS1, VCAN, WNT2B, YWHAB, ZNF480

Column: 41467_2024_48953_MOESM6_ESM.xlsx-Table_S3-5-Unnamed_86
Genes (182): ACAT1, ADRB2, AFDN, AKAP12, AKT1S1, AP2B1, APH1B, ATP5PF, B3GNT4, BUB1, CACNA1A, CACNG8, CALR, CAMK2B, CASP8, CAV2, CAVIN1, CCL2, CCL20, CCR7, CD244, CD59, CDC42, CDK5, CDKN1B, CEP192, CEPT1, CHUK, CILP, CLIP1, CNTNAP1, COL18A1, COL4A6, COL5A2, COX4I1, COX6B1, CTSF, CTSS, CXCL5, CXCR1, CXCR5, CYP2B6, DMBT1, DNM1, DTX4, DYNLRB1, EIF2AK2, EXOC6, F2RL3, FCER1G, GAS6, GATM, GJA8, GNAI1, GPR135, GRK6, GSK3A, GTF2H3, GZMB, H2AC21, HBEGF, HDAC8, HLA-DQB2, HNRNPA2B1, HSPA8, IL22, IL6, ITGB7, ITPR2, KCNQ5, KCNS2, LIMS1, LPIN2, MAOA, MAP2K6, MAPK1, MAPK3, MAPK4, MAPK6, MAPKAP1, MEF2A, MMP24, MOS, NCBP2, NDUFA6, NDUFB7, NDUFB9, NDUFS5, NFKBIA, NFX1, NPR1, NT5C1B, NUP43, OGG1, OPN1LW, OR2M7, OR4S2, ORC1, P2RY12, P2RY14, PAG1, PDE11A, PF4V1, PGS1, PIGV, PIK3CB, PIK3R2, PIKFYVE, PIP5K1A, PLCB2, PLCB3, PLCB4, PLCH1, PLXNB3, PMAIP1, POLR2B, POU5F1, PPP2CA, PPP2R5D, PPP3CC, PRKACB, PRKAR1A, PSMA3, PSMA5, PSMA6, PSMA8, PSMB1, PSMB2, PTH, RAC1, RAC3, RAG2, RANBP2, RAP1A, RAP1B, RAPGEF2, RAPGEF5, RASA1, REL, RGS3, RHOBTB2, RIPK1, RPL39, RPS10, RPS3A, RPS6KB2, RRAS, SKP1, SLC17A1, SLC18A1, SLC2A5, SLC8A2, SMC3, SNU13, SOCS2, SOS2, SP1, SPHK1, SPRY1, SPRY4, SSTR2, SUV39H2, SYCP3, SYK, TAF4, TEAD1, TECR, THBD, THEM4, TK2, TKT, TLR4, TLR5, TPR, UBB, UGGT1, VAV1, VMP1, WNT8B, ZHX2, ZNF248, ZNF34

Column: 41467_2024_48953_MOESM6_ESM.xlsx-Table_S3-5-Unnamed_87
Genes (183): ACSM2B, ADAM10, ADAM17, ADAMTS3, ADGRE1, AGO4, ALKBH1, AP1M1, APH1A, APH1B, APOA1, ARF1, B3GNT3, BMF, BRAF, BTG2, C8A, CALCB, CARM1, CBL, CCL19, CCR6, CCR9, CD14, CD36, CDC37, CDC42, CDIPT, CEP43, CEP78, CHL1, COL5A1, COX6B2, CTDP1, CTSE, CXCR4, CYP4V2, D2HGDH, DFFA, DNAH2, DNAJC3, DNAJC8, DNM1, DNM2, DYNLL2, ECHS1, EIF2AK2, EIF4E, EXOC3, FGF8, FGR, GAS1, GNA11, GNAI1, GNAI2, GNG11, GNGT2, GP1BB, GRIK3, GRK5, GRK6, GTF2H4, GUCA1C, H2BC12, H3-3A, H3C1, HCN1, HLA-DRA, HNRNPH1, HRAS, IFNA5, IL10RB, IL6, IRF2, ITGA11, ITGA3, ITGA6, ITPR2, ITPR3, JAK3, KCNQ1, KCNS3, KRAS, LAT, LEFTY2, LIN52, LPIN3, MADCAM1, MALT1, MAOA, MAPK1, MAPK3, MEF2C, MEF2D, MLST8, NDUFA5, NDUFB1, NDUFB6, NDUFS4, NKX3-1, NLGN1, NMT2, NOS1, NPR2, NUP58, OR4S1, OR7A17, ORC4, P2RY11, PANX1, PDE3B, PIGU, PIK3CA, PLCB1, PLCB2, PLCB3, PLCZ1, PLEC, PLXNB1, POLD1, POLD4, PPP2CA, PPRC1, PRKACA, PSMA1, PSMA2, PSMA5, PSMA7, PSMB1, PSMF1, PTPA, PTPN11, PTPRC, PTPRJ, PTPRR, RAP1B, RHO, RHOA, RHOU, RNASEL, RPA4, RPL38, RPN1, RPS10, RPS6KB1, RPS6KB2, SCIN, SERPINA3, SETD2, SFN, SGCG, SGK2, SIRPA, SLC18A2, SLC22A2, SLC2A12, SLC6A1, SLC8A3, SMG5, SOCS3, SOX7, SPRY3, SSTR3, STAT1, STAT3, SYF2, SYMPK, TAB2, TACR3, TADA2B, TEAD2, TGFA, THY1, TJP2, TLR3, TLR4, UBE2J2, UGCG, VAV2, VEGFA, XPO1, YWHAB, ZNF124

Column: 41467_2024_48953_MOESM6_ESM.xlsx-Table_S3-5-Unnamed_88
Genes (178): ABCB11, ABI2, ABL1, ACP2, ADGRE2, ADRB3, AFDN, AGRN, APH1A, ARHGEF1, ARHGEF6, ARHGEF9, ATP5PO, ATP6V1G1, B3GNT2, BRCA2, C8B, CAD, CAMK2D, CAMK4, CASP10, CASP9, CBX3, CCNE2, CCR5, CCR8, CD34, CD44, CDC37, CDK1, CDKN1A, CHAT, CLTC, CNN1, COX4I2, COX7B, COXFA4, CXCL8, CYP2R1, DHH, ECSIT, EIF2AK1, EIF3J, EXOC1, EXOC2, F2, F2RL2, FH, FOXC1, GJA9, GJD3, GNA12, GNAI2, GNAI3, GNGT1, GNRHR, GRB2, GRK3, GRK5, GRK7, GUCA1B, HCN3, HCRT, HEY2, HLA-DQB1, HNRNPH2, IFNGR1, IKBKG, IL20, IL6R, IQGAP1, IRAK2, IRF3, ITGA11, ITGAV, ITGAX, ITPR3, KAT2A, KAT7, KCNN4, KIF26A, KRAS, LCK, LCP2, LMCD1, LPIN2, LTA, MAP4K1, MAPK1, MAPK3, MCF2, MED17, MIXL1, MMP13, MMP25, MPDZ, MTOR, MTR, NCAM1, NCOA2, NDUFA9, NDUFS3, NEU1, NFKBIE, NUP133, NUP54, OASL, ORC3, P2RY12, PDE3A, PIGP, PIK3CB, PIK3R6, PIP5K1B, PLA2G10, PLCB1, PLCB3, PMP2, POLB, POLR2C, POLR2E, PPP1R12B, PPP2CB, PPP2R2C, PPP3CA, PRKACA, PSMA1, PSMA2, PSMA7, PSMB2, PSMB7, PTGER1, RANGAP1, RPL37A, RPL38, RPN2, RPS12, RPS27A, RPS6KB1, RPS6KB2, RRAS, SERPINB2, SGCD, SHC1, SKP1, SLC22A11, SLC2A11, SLC4A7, SLC5A11, SLU7, SOS1, SOX8, SPHK1, SPRY2, SRC, SSTR4, SYCP2, TAC1, TACR1, TCEA1, TEAD3, TLR3, TMED2, TNFRSF4, TOP2A, TRIM23, TRIM9, TUBB, U2AF2, UBE2G1, USPL1, VAMP1, VAV3, WEE1, XCL2, YWHAQ, YWHAZ, ZNF30

Column: 41467_2024_48953_MOESM6_ESM.xlsx-Table_S3-5-Unnamed_89
Genes (175): ADAMTS2, ADGRE3, AGO2, AGPAT1, AP1M2, ARHGEF6, ARHGEF9, ATP2A2, ATP5F1D, ATP6V1G2, BARD1, BTG1, CACNA1B, CALCA, CAMK2D, CAMK4, CANX, CASP6, CAV1, CCDC3, CCL18, CCNE1, CCR4, CCR7, CD40, CD40LG, CD55, CDC42, CDK2, CLTB, COL5A3, CPT1A, CRK, CRLF1, CTLA4, CTSD, CYP11A1, CYP3A4, DNM2, DVL1, EIF2B2, EIF3K, ETF1, ETNK2, FCGR1A, FMOD, FOXC2, FPR3, GART, GJD2, GNAI3, GP1BA, GPR39, GRK2, GRK7, GRP, H2BC11, HCK, HCN2, HEXA, HRAS, IFNA8, IKBKB, IL24, IRAK3, ITPR2, JMJD7-PLA2G4B, JMY, JUN, KDM6B, KRAS, LIMS2, LIN54, LPIN3, MAGI2, MAPK1, MAPK3, MAPK4, MC2R, MED16, MEF2C, MEFV, NCBP1, NDUFA3, NDUFA8, NDUFB5, NDUFB8, NDUFS2, NEU2, NFAT5, NFATC1, NRCAM, NRXN2, NUP42, OAS1, OR10G3, OR2M5, P2RY12, PATZ1, PDE3B, PDE4C, PIGO, PIK3C3, PIK3CA, PIK3CG, PIK3R2, PLCB1, PLCG1, PLCG2, POLD2, POLE, PPARD, PPP3CB, PRKACB, PRKAR2B, PSMA3, PSMA4, PSME2, PSMF1, PTPRCAP, PYY, RAB5C, RAC1, RAF1, RAP1A, RASA1, RBM25, RGS4, RO60, RPS12, RPS27A, SEMA5A, SGCB, SGK3, SGO2, SHC2, SKP2, SLC17A6, SLC22A12, SLC2A13, SLC2A6, SMPD4, SNAP25, SNU13, SOCS1, SOCS7, SOS1, SOS2, SOX5, SPRY1, SPTBN1, SSR4, STAT3, STUB1, SYK, TAB1, TACR2, TAF1, TAOK1, TEAD4, TIMM13, TIMP3, TJP1, TK2, TLR6, TNIP2, TYRP1, U2AF1, VDAC3, WASL, WNT8A, YWHAH, ZIC1, ZNF486, ZSWIM6

Column: 41467_2024_48953_MOESM6_ESM.xlsx-Table_S3-5-Unnamed_90
Genes (172): ABHD8, ACACB, ACHE, ACTC1, ADA, ADAM17, ADCYAP1R1, ADGRB1, AGO3, AGPS, AP1M2, AP2B1, ARHGEF7, ATP5F1B, ATP6V0E1, BST1, C8G, CACNA1E, CAV1, CCL17, CCNE1, CCR3, CCR6, CD44, CDK4, CEBPA, CELF1, CEP57, CHRM3, CHUK, CITED1, CLTA, CNGA2, COL11A1, CPT1A, CTNNB1, CTRB1, CXCL8, CXCL9, CXCR2, CYCS, CYP7A1, DAB2, DDIT4, DNAH3, DOCK2, DRD2, DUSP7, DVL2, EIF2AK4, EIF2B1, EIF3H, ERCC2, F2, F5, FBLIM1, GCNT1, GJA1, GPAT4, GRIK1, H2BC12L, HLA-DPB1, HMGCR, HRAS, HRH2, HSD11B1, HYOU1, IGSF3, IKBKG, IL21, IRAK1, IRF5, IRF7, ITGA2, ITGB2, ITGB8, ITPR1, ITPR3, IVD, JAK1, JAML, KCNA1, KLK3, KRAS, KRT18, LCK, LIN52, MAGI1, MAPK7, MAPKAP1, MCF2L, MED19, MEF2A, MUC5B, NCAN, NCOA3, NDUFA2, NDUFA7, NDUFB4, NEDD4L, NFKBIE, NUP58, OR10G2, OR2M4, PABPC1, PCMTD1, PDE3A, PDK1, PIK3CA, PLCB2, POLR2A, POLR2D, POLR2F, PPP2CB, PPP2R1B, PRIM2, PRKACA, PRKAR2A, PSMA4, PSMA5, PSMB8, PSMD11, PTAFR, PYGL, RAB6A, RAC1, RANBP2, RAP1A, RAP1B, RB1CC1, RBM22, REC8, RGS9, RHOU, RIPK2, ROCK1, RPP38, RPS11, SCN1A, SDC3, SEC61G, SERPINA3, SF3A1, SGCA, SHC3, SKP1, SLBP, SLC17A7, SLC2A10, SLC6A2, SMPD3, SMURF2, SOS1, SOX9, SP1, SPC25, SPTBN2, SRC, SSTR5, STAT2, SULT1A4, SUMO1, SYK, TIMM10, TLR6, TPTE2, TUBB2A, TYK2, UBA52, VDAC2, WNT7A, ZYX

Column: 41467_2024_48953_MOESM6_ESM.xlsx-Table_S3-5-Unnamed_91
Genes (173): ABCB4, ADAM10, ADGRE1, ADORA2B, ADRA1D, AGO1, AGPAT2, ALOX5AP, ARPC1B, ATP6V1G3, B4GALT7, BRS3, C8A, CALR, CAMK2A, CAMK2G, CAMKK2, CAP2, CASP9, CBL, CCL16, CCR5, CCT2, CD24, CDC42, CDK9, CDKN2C, CEBPB, CHRM4, CNGA3, COP1, CRHR2, CSNK2A1, CTNNB1, CTSC, CUL1, CXADR, CXCR1, CYP21A2, CYP3A5, DGAT2, DNM3, DOCK3, DPP4, DVL3, DYNC1H1, EIF3I, ELN, EMP1, EP300, ERCC3, EXOC3, F3, F8, FCGR3A, FEN1, GABRB3, GJD4, GNA13, GNA14, GNL2, GRSF1, GSK3B, GUCY2D, HBEGF, HSPA2, IFNA7, IFNG, IFNGR2, IKBKB, IL18R1, IL2RA, ILK, IRF1, ITGAV, ITK, ITPR2, JAK2, KCNA2, KIDINS220, KIR2DL1, KRAS, KRT16, LDHD, LDLRAP1, LITAF, MAPK1, MAPRE1, MBP, MC3R, MDH2, MED18, MEF2C, NCKAP1, NCOA3, NDUFA1, NDUFB3, NDUFB7, NDUFS1, NPM1, NSMCE3, NUF2, NUP58, OR2M3, PALS1, PCSK2, PDE4C, PDPK1, PF4V1, PIGQ, PIK3R5, PIP5K1C, PLA2G1B, PLCB2, PLCB3, PLCH2, POLD3, POLR2A, POLR2B, PPARA, PPP3CC, PRKACA, PSMA1, PSMA5, PSMB5, PSMD10, PTEN, PTPRN, PYGB, QRFP, RAF1, REL, RGS1, RGS7, RHOH, RICTOR, RIPK1, ROCK2, RPS11, RPS14, RPS27A, RPS6KB2, RRM2B, SDC4, SEC61B, SEH1L, SERPINB13, SERPINB4, SERPINH1, SHC4, SHH, SLC17A1, SLC17A8, SLC39A14, SLC6A1, SLC6A3, SMURF1, SMYD2, SOS1, SOS2, SPTAN1, STAT3, SULT1A3, SYCP1, TNNI3, UBTF, USP39, VAMP2, VDAC1, WNT7B, YWHAQ, YWHAZ, ZNF485

Column: 41467_2024_48953_MOESM6_ESM.xlsx-Table_S3-5-Unnamed_92
Genes (170): ADM, ADRA1B, AEBP1, ANXA1, ASIP, ATP5MG, ATP6V0E2, B4GALT5, BCAR1, BCL6, C8B, CACNG1, CALD1, CAMK2A, CASP3, CCL28, CCR4, CD36, CD47, CDC37, CEACAM6, CHRM1, CLDN7, CLTC, COLGALT1, CSNK2A2, CTDP1, CXCL8, CYP2J2, CYP3A7, DBF4, DCTN6, DHX8, DHX9, DLD, DNAJC6, DOCK2, DYNLL1, EGLN3, EIF2AK3, EIF3F, EPHB2, EPS15, ETNK1, ETS1, EXOC2, F2RL2, F5, FARP2, FBXO5, FCGR2C, FCGR3B, FEN1, FOS, FYN, GABRB2, GBE1, GHRHR, GIT2, GNA15, GSK3A, GUCY2C, H2BC14, HLA-DRA, HRAS, IDH3G, IFNA2, IFNGR1, IGL, IL15RA, IL2RB, IQGAP1, IRAK1, ITCH, ITPKA, ITPR1, ITPR2, KAT2B, KCNA3, KIR2DL2, KISS1, KRT24, LAMA3, LIF, LIN54, MAPK1, MAPK3, MAPK8, MAPK9, MC2R, MED13, MED16, MT-CYB, MT-ND4L, NCK1, NDUFB6, NFE2L2, NFYB, NPS, NPW, NRGN, NRXN1, NUP188, NUP35, NUP50, OR10G3, OR10G4, OR1K1, PARP1, PCSK1, PDE4B, PIGX, PLCB1, PLCB3, PLXND1, PNPLA8, POLD1, POLR2C, POLR2E, POLR2H, PPM1J, PPP1R16B, PPP2CA, PRKACA, PRR5, PSMA2, PSMB6, PSMD13, PSME3, RANBP1, RAP1B, RAPGEF5, RASGRF1, RBM8A, RGS11, RHOF, RIPK2, RPS13, RPS14, RPS27A, RPS6KA5, SCTR, SHC1, SKP1, SLC15A4, SLC25A1, SLC2A12, SLC2A7, SLC6A3, SLC8B1, SORT1, SOX5, SOX6, SRC, SRF, SSR1, STAT1, STAT3, STK36, THBS1, TLR2, TNFAIP3, TRIB3, UBA52, UBE2G2, UCHL1, WASF2, ZMPSTE24, ZNF479, ZNF484

Column: 41467_2024_48953_MOESM6_ESM.xlsx-Table_S3-5-Unnamed_93
Genes (165): ABCB10, ACACA, ADGRE2, ADORA2A, ADRA1A, AMBRA1, AP2A2, AP2B1, ATP5PD, BCAR1, BEX3, BRAF, CALCR, CAMK2B, CAP1, CASP2, CCL11, CCNE2, CCNG1, CCR3, CD28, CD44, CD58, CDK7, CDKN1B, CDKN2C, CDKN2D, CHRM2, CHUK, CLDN6, CNGA4, COX4I2, COX6B1, COX7C, CPD, CSNK2A1, CTF1, CTSL, CXCR2, CXCR4, CYTH3, DDX46, DEFB105A, DEFB4A, DGAT1, DLK1, DOCK1, DUSP8, E4F1, EIF3G, EIF4A2, F2, F2RL3, F7, FEN1, FSHR, GAA, GABRB1, GABRR2, GIT1, GPRC6A, GRIN2B, GSK3A, GSK3B, GSTM5, GUCY2F, H2AJ, H2BC26, HCLS1, HEXB, HLA-DPA1, HSP90AA1, IFNGR2, IKBKB, IL2RA, INHA, IQGAP2, ITGA2B, ITGB1, ITGB8, ITPR3, JMJD7-PLA2G4B, JUN, KCNA4, KCNJ5, KIR2DL3, LAMA2, LAMC2, LTBP1, LY96, LYST, MAPK8, MECOM, MED12, MEF2A, MT3, NCOA1, NDEL1, NDUFA6, NDUFB2, NFKBIB, NFYC, NMS, NOG, OAS2, OR10G2, OR2M2, PDE4A, PDPK1, PELI2, PIGW, PIK3CD, PLCB1, POLR2C, POLR2D, POLR2F, PPP2R2B, PRIM1, PRKACB, PSMA2, PSMA3, PSMB3, PSME1, PTCRA, PTPRM, RAC2, RAD23B, RASAL2, RASGRF2, RBM8A, RGS10, RGS2, RHOA, RPL36A, RPS13, RPS27A, SEC23A, SERPINB2, SGK1, SH3GL2, SHC2, SLC32A1, SLC38A4, SLC6A20, SOCS3, SOS1, SPRY2, SRC, SRP54, SSR2, STAT5A, SULT1C4, TAF9, TLR4, TNFAIP3, TPSAB1, TWF2, UBE2E1, UBE2G1, VEGFD, XIAP, YWHAB, YWHAH, ZBTB16, ZNF235

Column: 41467_2024_48953_MOESM6_ESM.xlsx-Table_S3-5-Unnamed_94
Genes (166): ADGRE1, ADGRE3, AKAP10, AREG, ATF6, ATP5F1E, ATP5PF, B4GALT6, BCL2, CASP3, CCNB2, CCNE1, CCNE2, CD40LG, CD47, CD63, CDKN1A, CDKN1B, CDKN2A, CHD9, CLDN5, CLTA, COLGALT2, COPG1, CR2, CS, CSNK1A1, CSNK2A2, CTSG, CTSS, CXCL8, DCTN3, DRD1, DYNLL1, EIF2AK2, EIF4A1, EIF5B, F8, FADD, G0S2, GABRR1, GART, GNAI1, GNG11, GNGT2, GPR132, GPR39, GPR4, GSK3A, GSTM4, H2BC13, HCK, HEYL, HSPB2, IL11RA, IL26, ING1, IRF4, ITGAV, ITPKB, ITPR1, JAK2, KCNA5, KCNB1, KCNC1, KIF11, KIR3DL1, L2HGDH, LAMA5, LCP2, LMAN1, LRSAM1, LTB, MAGI3, MAPK1, MAPK9, MED15, MID1IP1, MTERF1, MTOR, NAGA, NCK2, NDUFA5, NDUFB5, NDUFB9, NFX1, NMU, NPR1, NPY, NRXN3, NTRK2, NUP188, OAT, OLR1, OR4Q3, PACS1, PAG1, PDE11A, PDE4A, PDPK1, PELI1, PHLPP1, PIDD1, PIGR, PIK3R2, PIK3R3, PIK3R5, PLCG2, POLD2, POLR2C, POLR2E, POLR2G, PPP2R2A, PRKAR2B, PSMB4, PTBP1, PTGS2, PTPRK, PYGL, RAB7A, RBM8A, RCC2, RGS13, RHOG, RIT2, ROCK1, RPS15A, RPS6KA4, RRAD, RRAS2, RRM2, RYR2, SACM1L, SCN1B, SERPINB3, SGK1, SHC1, SLC2A11, SLC2A8, SLC38A3, SLC39A10, SMPD2, SOCS1, SOS1, SPRY1, SRC, SRSF10, SULT1C2, TCEA1, TGFB1, TIMP3, TLR1, TNF, TNFRSF11B, UBA52, UBE2G2, UBE2QL1, UQCRHL, USP21, VEGFA, WASL, WWP1, XIAP, ZBTB11, ZNF234, ZNF483

Column: 41467_2024_48953_MOESM6_ESM.xlsx-Table_S3-5-Unnamed_95
Genes (160): ACADM, ACAT1, ADAM17, AFDN, AHCY, AKR1B10, ANAPC4, ANXA6, AP2A1, AP2M1, APOB, ARF1, ARNT2, ATF4, BUB3, C8G, CAMK2G, CAMK4, CARM1, CCKAR, CCL27, CD247, CDKN1B, CDKN2B, CDKN2D, CENPF, CLDN4, CLK1, CNGA1, COL11A2, COXFA4, CSK, CSNK1G1, CSNK2A1, CTSW, CUL4B, CXCR3, CYP26B1, DCTN2, DDR1, DDX42, DMD, DNASE2, DNM1L, DRD5, EIF3D, F13A1, F9, FIG4, FOS, FOXO3, FSHR, GCNT3, GLG1, GNAI2, GNG10, GNGT1, GRK2, GSK3B, GTF3C2, GUCA1A, HBB, HCK, HEXA, HLA-DQA2, HNRNPAB, HS3ST3B1, IDI1, IFNA1, IL17A, INS, IRF5, ITGB3, ITPR1, JUN, KALRN, KCNA6, KCNC2, KCNJ3, KIR2DL4, KIR3DL2, KLK3, KRAS, LAPTM5, MAP2, MAP2K7, MAPK8, MAPK9, MAPKAP1, MCM8, MED14, MEF2C, MIB1, MMP1, MNDA, NCOA6, NDUFAB1, NDUFB1, NDUFB4, NFKBIA, NPR2, NTRK3, OAT, OR10G4, P2RY13, PCF11, PIK3R2, PIK3R3, PLA2G1B, POLDIP3, POLR2D, POLR2F, POLR2H, POLR2K, PPM1A, PPP2CA, PPP2CB, PPP2R2A, PRIM2, PRKAR2A, PRKG1, PSMA1, PSMA3, PSMB1, PSMD12, PTEN, PTH2R, PTPA, PYGM, RAB7B, RAD23A, RGS12, RHOD, RIPK2, ROCK2, RPL13A, RPS27A, SERPINB5, SH2D2A, SH3GLB2, SLBP, SLC17A5, SLC2A13, SLC2A9, SLCO4C1, SMPD1, SMPD2, SPEN, SRP9, SRSF11, STAT1, STAT3, STIP1, SYNE1, TAF6, TIAM2, UBE2V1, UBE4A, UQCRFS1, WNT7A

Column: 41467_2024_48953_MOESM6_ESM.xlsx-Table_S3-5-Unnamed_96
Genes (159): ADAMTS1, ADGRE2, ANAPC5, ANGPTL4, AP2B1, AP3D1, ARHGEF1, ATP2A3, ATP5ME, BRAF, CAB39, CACNG2, CASP3, CCNE1, CD40, CD55, CDC25B, CDC42, CDK9, CDKN1A, CDKN2A, CEBPZ, CENPA, CHRM5, CLDN9, COPE, COX7B, CRK, CSNK1G3, CSRP2, CTNNB1, CUL4A, CXCL8, DCTN5, DPYS, ECSIT, ECT2, EGFR, EGLN2, EIF3E, EXTL3, FNDC3A, FYN, GCGR, GMPR, GNA11, GNAI1, GNAI3, GNG13, GNRHR, GRIN2A, GRK1, GSTM3, HADHB, HDC, HLA-DQA1, HRAS, HSPB1, IKBKB, IL24, ING2, ITPR1, ITPR2, KCNA7, KCNC3, KIF15, KIR2DL1, KIT, KLK3, KRAS, MAPK3, MAPK9, MED11, MGAT5, MGLL, MIB2, MTOR, NCAN, NDE1, NDUFA3, NDUFB3, NEDD4, NFATC4, NMT1, NPSR1, NRF1, NRIP1, NTRK1, NUP188, NUP43, NUP54, OR4Q2, P2RY10, P2RY14, PIGF, PIK3CD, PLCG1, POLD3, POLR2G, POLR2L, PPARG, PPP1R14A, PQBP1, PRIM1, PRKACA, PSMA8, PSMB2, RAB5C, RANGAP1, RAP1A, RHO, RHOB, RHOT1, RIT1, RPL35A, RPS3A, RPS6KA3, RPS6KA5, RPS6KA6, RPS6KB1, RRAS, RRM2, SERPINB10, SERPINC1, SHC1, SIRPB1, SLBP, SLC25A6, SLC2A10, SLC38A5, SLC6A5, SLCO3A1, SMPD1, SNIP1, SNRPN, SOD3, SOS2, SPDL1, SPN, SRP68, SSR3, STAT1, STAT3, SULT4A1, SYNGAP1, TIMP2, TNXB, TREM1, TRIM9, UBA52, UBE2E2, UBE2G1, UPP2, USP8, USP9X, VLDLR, WNT7B, XCL2, ZNF233

Column: 41467_2024_48953_MOESM6_ESM.xlsx-Table_S3-5-Unnamed_97
Genes (158): ACACB, ADAM12, ADAM17, ADGRE3, ADK, AGPAT1, ANAPC7, ANGPTL1, AREG, ARRB2, ATP2A2, ATP5PO, BNIP3, BUB1, BYSL, CASP8, CBL, CCL19, CCL28, CCL3, CDKN2A, CDKN2B, CKB, CLDN7, CLDN8, CLTC, COL18A1, COL4A1, COX4I1, CPSF7, CRK, CSNK1G2, CTSG, DCN, DCTN4, DNAJC3, DVL1, EBI3, EDNRB, EGLN1, EIF3B, EIF4E, EPB41L1, F13A1, F2, FOS, FOXO1, GAST, GCNT4, GFRA2, GNAI2, GNG12, GPAM, GPR37, GRK4, GSTM2, GTF2A1, GYS1, H2AC17, H2AC18, HBD, HEPH, HEXB, HRAS, IFNA4, IQGAP1, IRAK2, IRF3, ITGA2B, ITGB7, ITPR3, JAK1, JUNB, KCNC4, KCNJ1, KLF9, KRAS, LAMA4, LHCGR, MAPK3, MAPK8, MAPT, MCOLN1, MED10, MIS12, MPZL1, MTMR14, NDUFA2, NDUFB8, NFATC3, NFIL3, NFKBIE, NUP133, OAS3, PANX1, PAX8, PDC, PDE4D, PDGFRA, PELI2, PHLPP1, PIK3R2, PLA2G12A, PLAGL1, PLCB2, PLEKHO2, PLRG1, POLR2E, POLR2H, POLR2I, PPARG, PPP2R1B, PRIM2, PRPF19, PSMA1, PSMA6, PSMA8, PSMD14, PTEN, RAB5C, RAC1, RAC3, RAP1A, RAP1B, RB1CC1, RGR, RHOC, RHOT2, RIPK1, RPL23A, RPL5, RPS27A, RPS6KA4, RPS6KA6, RSF1, RSU1, SCTR, SERPINA3, SFN, SHC3, SIRT1, SLC25A4, SLC25A5, SLC29A2, SLC39A14, SORT1, SSR1, SSR4, STAT2, TAF5, TIMP3, TNFAIP8, TRIB3, TUBB4B, UBE2E3, UGT2B11, XPO1, ZNF480

Column: 41467_2024_48953_MOESM6_ESM.xlsx-Table_S3-5-Unnamed_98
Genes (154): ACACA, ADAM10, ADAM12, AGPAT2, ANAPC1, ANAPC4, ATP5F1D, BCL2A1, BID, BTG2, CACNG3, CASP10, CASP9, CCL11, CCL16, CCL2, CCL27, CCL5, CD40LG, CDK5, CDKN1B, CENPA, CHIT1, CLTB, COL4A3, CPSF2, CRP, CTLA4, CTNNBL1, CTSS, DCTN1, DNAJC1, DNAJC3, EIF3C, EP300, ETNK2, F2, FCER1G, FGD1, GALC, GCG, GFRA1, GJD2, GMPS, GNAI3, GRK2, GRK6, GSK3B, GSTP1, GTF3C3, H2AZ1, HBEGF, HLA-DQB1, IFNB1, IKBKB, IRF2, ITK, ITPR1, ITPR2, JAK2, KCNJ2, KIDINS220, KIR2DL2, KLC2, KLHL9, KRAS, MADCAM1, MAOA, MAP4K2, MAPK1, MAPK7, MAPK8, MAPK9, MAPKAP1, MAPKAPK2, MCF2L, MGAT2, MLH1, MLX, NAA30, NDST3, NDUFA1, NDUFB7, NRAS, NUP42, P2RY11, P2RY13, PDE10A, PDK1, PELI1, PELI3, PIK3C2G, PIK3CD, PIK3R2, PLA2G12B, PLCG2, PLEKHG5, PLIN2, POLR2G, POLR2I, POLR2J, PPP2CA, PRELP, PRIM1, PRMT5, PSMA7, PSMB7, PTEN, PTK2B, RAC1, RANBP2, RHAG, RHOQ, RICTOR, RIMS1, RPA2, RPL13A, RPL6, RPS6KA1, RRAD, SDC4, SIPA1, SLC25A14, SLC4A2, SLC8A1, SLC8B1, SOCS1, SOD2, SPTBN1, SRC, SSR1, STAT3, SYNE2, TDG, TEAD1, TGFB3, TGFBR1, THY1, TIMP1, TJP2, TLR9, TNC, TUBB4A, TUBB4B, UBA52, UBE2E1, UBE2Q2, UGT2B10, VPS4A, WNT1, WNT9A, YWHAZ, ZNF34, ZNF473

Column: 41467_2024_48953_MOESM6_ESM.xlsx-Table_S3-5-Unnamed_99
Genes (149): ABLIM1, ACTA2, ADAM10, AGT, ANAPC2, ANAPC5, AP2A2, APC2, ATP2A1, ATP5F1B, ATP6V0D2, ATXN1, BCAS2, BCL2A1, CACNG4, CDK1, CDKN1A, CLIC1, COX5A, COX6B1, CPSF1, CTLA4, CTSL, CX3CL1, CXCL8, CYP7A1, DET1, DNAJB9, ECT2, EGFR, EP300, ESPL1, FAF1, FCGR3A, FHIT, FOS, GFRA4, GLB1, GLUL, GLYATL2, GNAI1, GNAO1, GPR119, GPR55, GREM1, GRIK4, GRK3, GRK5, GRP, H2AB1, H2AC14, HCK, HDAC5, HLA-DPB1, HRAS, HTR2C, ICOS, IFNB1, IKBKB, IKBKG, IL17B, IRAK2, IRAK3, IRF3, ITCH, ITGB2, ITPR2, KCNJ3, KIR2DL3, KLC1, KLK1, KPNB1, LAMA1, LAT, LMNB1, LPCAT4, MAGI2, MAP2K6, MAPK1, MAPK3, MAPK6, MAPK8, MAPKAPK3, MEF2A, MGAT3, NDST3, NDUFB2, NDUFB6, NEDD8, NFATC2, NFYA, NR5A2, NUP50, P2RY12, P2RY14, PCK2, PHLPP1, PIK3CD, PLEKHG2, POLD4, POLR2F, POLR2J, POM121, PPP2CA, PPP2CB, PRKACB, PSMA6, PSMA8, PSMB8, PTAFR, PTGIR, PTGIS, PTH2R, PTHLH, RALGDS, REL, RGS11, RIPK2, RPA3, RPLP0, RPS3A, RPS6KA1, RPS6KA3, RPS6KB2, SAR1B, SF3A2, SGSH, SHC4, SLC18A1, SLC29A1, SLC39A10, SLC8A2, SOCS3, SRC, TAF4, TEAD2, TGFB2, TGFBR2, TJP1, TMSB4X, TNFAIP3, TRIB3, TUBB4A, UBA52, UBQLNL, UPP1, YWHAZ, ZMYM2, ZNF230

Column: 41467_2024_48953_MOESM6_ESM.xlsx-Table_S3-5-Unnamed_100
Genes (149): ABLIM2, ANAPC7, AP1M1, AP2A1, AP2A2, ARF1, ARHGAP35, ATP5PD, BCL6, BID, CACNG5, CAMK2D, CARMIL1, CASP9, CBL, CCL3, CDKN1B, CENPC, CLDN6, CLOCK, CLTA, COL4A2, COX4I2, CPSF4, CTSC, CTSG, CTSK, CX3CR1, CXCL2, CXCL9, DCC, DDB2, DNAJC5, ECHS1, EEF1D, EGLN3, EIF4A3, EPHB2, ERVW-1, F2, F7, FABP5, FCGR3B, FXYD2, GART, GIT2, GLP2R, GNAI1, GPR35, GRIK5, GSTM1, GTF2A2, GYS2, H2AC13, HADHA, HDAC6, HRAS, IFNA6, IFNG, INS, IRAK3, ITGAM, ITGB1, ITPR3, JAK3, KCNJ4, KIR2DL4, KIR3DL1, LCK, LEFTY2, LTB4R2, MAP4K3, MAPK1, MAPK3, NCAM2, NDST3, NDUFA12, NFATC1, NGF, NPY1R, NQO1, NR5A1, NTRK1, NTRK2, NUP37, NUP54, OPRD1, OR2AE1, P2RY10, P2RY11, PCK1, PDE11A, PDP2, PIK3CD, PLA2G15, PLCB4, PLCZ1, PLD1, PLEKHG5, POLE, POLR2G, POLR2K, PPP2CA, PRKACB, PSMA7, PSMB5, PSMB7, PSMB8, PTAFR, PTPN9, PTPRC, RAB11A, RAC1, RAC2, RANBP9, RGS10, RGS9, RPA1, RPL31, RPLP2, RPS6KA2, RPS6KA3, SECTM1, SF3A2, SF3A3, SH3GLB1, SKP1, SLC18A2, SLC29A4, SLC4A4, SLC8A3, SLC9A1, SLCO4C1, SMOX, SMPD4, SOCS4, SOS1, SPSB4, TCF7L2, TEAD3, TIMP3, TLR8, TM9SF2, TRIB3, UBA7, UBE2Q1, UBE2V1, VEGFA, ZNF471

Column: 41467_2024_48953_MOESM6_ESM.xlsx-Table_S3-5-Unnamed_101
Genes (149): ACAN, ACTA1, ADA, ADRB1, AGT, AP1G1, AP2A1, ATP5F1E, ATP5PF, ATP6V0D2, BCL2, BRD2, CAB39, CACNG6, CAMK2A, CAMK4, CAT, CD226, CD34, CDC42, CDH4, CDKN1A, CHN2, CLDN5, CLEC7A, CMKLR2, CNPY3, COL4A1, COL4A5, CPSF3, CTNNB1, CXCL1, CXCL9, CYP51A1, DLK1, F9, FABP1, FADD, FAIM2, FGD3, FGR, GCGR, GCNT7, GNAI2, GPR35, GPRC6A, GRIA4, GRIK2, GRK7, GSK3A, H2AC18, H2AC20, H2AX, HEYL, HRAS, HSD11B1, ID3, IFNB1, IKBKB, IKBKG, IL22, IRAK1, IRF7, IRF8, ITGB3, ITPKC, JAK1, KLC4, LPCAT3, LY6E, MAMLD1, MAP2K7, MAP4K4, MAPK1, MAPK3, MAPK4, MAPK7, MAPK9, MBTPS1, MED17, MEF2A, MEF2B, MEF2D, METTL3, MKNK1, NCOR1, NDST2, NDUFA10, NDUFA9, NDUFB5, NEU1, NFAT5, NRF1, NT5C2, NUP42, NUP58, OR11H6, OR6V1, PALS1, PCSK9, PDP1, PIK3CG, PKLR, PLA2G10, PLEKHG2, POLD1, POLD4, POLR2H, POLR2L, PPM1D, PPP1CC, PPP2R3B, PPP3CA, PSMA4, PSMA6, PSMB5, PSMB6, RAB8A, RAC2, RAP1A, RGS13, RGS7, RNF41, RPL3, RPL37A, RPLP1, RPS27A, RPS6KA2, SERPINB4, SF3A3, SLC29A3, SLCO3A1, SMG5, SMPD3, SNAP23, SOCS1, SORT1, SRSF11, STAT1, TGFA, TK1, TMOD1, TMSB4X, UBA52, UBA6, UGT2A1, UTS2, WNT9B, XPO1

Column: 41467_2024_48953_MOESM6_ESM.xlsx-Table_S3-5-Unnamed_102
Genes (140): ABLIM3, ACAP3, ACTC1, ADIPOQ, AGPAT3, AKAP13, ALDH1A1, ALYREF, ANAPC1, AP2M1, ARHGAP35, ATIC, ATP5MC3, ATP5PF, ATXN2, AVP, BEX3, CALR, CAMK1, CAMK2B, CAMK2G, CCL15, CCL2, CCL3L1, CD40LG, CDC40, CDK4, CDKN2A, CDKN3, CLDN4, CNTRL, COL4A3, COL4A4, COMP, COP1, CTSK, CTSL, CXCL1, CXCL10, CXCL6, DST, EEF1G, ETNK1, FCMR, FEN1, FYN, GCGR, GCH1, GLYATL1, GNA14, GNAI3, GPR132, GPR34, GRIK3, GSK3B, GTF3C4, H2AC16, HDAC3, HEYL, HLA-DMB, HLA-DQA2, HLA-DRA, HTR2A, IKBKB, ITPR1, JAK2, JAK3, JMJD7-PLA2G4B, KAT2B, KIR3DL2, KLC3, KLF6, LCK, LHPP, MAP4K1, MAP4K5, MAPK1, MAPK3, MAPK8, MBTPS2, MCF2, MGAT1, NDST1, NDST2, NDUFA8, NDUFB4, NTRK1, NUP58, OLR1, OR10G7, OR14A16, PAFAH1B1, PDCD4, PDE4C, PDE4D, PIGT, PIK3CA, PIK3CD, POLD2, POLR2I, POLR2L, PPP2CA, PPP3CB, PRKACA, PRKAG2, PSMA4, PSMA5, PSMA7, PSMB3, PSMB6, PSMB7, PSMB8, PTEN, RAC1, RAF1, REV3L, RGS12, RHOA, RIPK2, RPL10A, RPL4, RPLP0, RPS27L, SCARB2, SLC28A1, SMARCD3, SOCS2, SP1, SUCLA2, TEAD4, TGFA, TGFB1, THOC2, TIMP1, TLR7, TMOD1, UBR5, UGT2B15, VPS4B, ZNF43

Column: 41467_2024_48953_MOESM6_ESM.xlsx-Table_S3-5-Unnamed_103
Genes (136): ABCC11, ADAM17, ADRB2, AKR1C1, ALDH1A3, AP1M2, AP2A2, BRCA1, CALR, CAPZB, CASP1, CASP9, CCNE2, CD36, CD44, CD63, CDH2, CDK7, CDKN2B, CHUK, CLDN7, CNGA2, COL4A2, COX5B, CRK, CTSZ, CTTN, CXCL11, CYP3A43, DYNLL2, EGLN3, ELOVL1, ERBB2, ETF1, FCGR3A, GIP, GNA15, GPR3, GPR37, GRIK1, GRIK2, GRSF1, H2AC18, HDAC3, HDAC4, HLA-DPA1, HLA-DQB1, HRAS, HYAL1, ICOS, IFNA5, IKBKB, INS, IRAK1, ITGAM, ITPR1, JAK1, JAK2, JUN, KCNJ5, KRT16, MACROH2A1, MAP3K1, MAPK1, MAPK3, MBNL1, MED16, MEF2C, MIB1, MYO9A, NCOR2, NDST1, NDUFAB1, NDUFB1, NDUFB3, NFYB, NLRC4, NPY4R, NUDT21, NUP107, OR10G6, PCK2, PDE5A, PIGS, PIK3C3, PIK3CG, PNPLA2, POLD3, POLE, POLR1H, POLR2J, PPP1CC, PPP2CB, PRP4K, PSMA2, PSMA5, PSMA6, PSMB3, PSMB4, PTK2B, PTPN1, PTPN7, RAB31, RAC1, RAC3, RAD1, RAMP1, RARA, RGS19, RHO, RHOJ, RICTOR, RIPK1, RPL30, RPS27A, RPS4X, RPTOR, SAA2, SCTR, SEC24A, SEC61G, SELENOS, SHC1, SLC29A2, SMG1, SPSB2, TCIRG1, THOC1, TNFAIP2, TNN, TRB, UGT1A1, UQCRFS1, VAPA, ZNF45, ZNF473

Column: 41467_2024_48953_MOESM6_ESM.xlsx-Table_S3-5-Unnamed_104
Genes (138): ACAP2, AKR1A1, ALAS1, ANAPC2, AP2A1, ATP5MC2, ATP5PO, BTG1, CABLES1, CCL14, CCL17, CCNE1, CCR6, CD72, CFL1, CHRM3, CHUK, CLDN6, CLIP1, CLTC, CNGA3, COX4I1, CRH, CRK, CTDP1, CX3CL1, CXCL12, CXCL3, CXCR4, CYCS, DLD, ELOVL2, EPS15, EVPL, F2, FER, FMO2, GABRA3, GAN, GAST, GBA1, GIP, GNA11, GNAI1, GNG13, GNGT2, GPR31, GSTO2, GTF2F1, GTF3C5, H2AC15, H2BC26, HDAC1, HLA-DMA, HLA-DQA1, HNRNPUL1, HTR2B, HYAL1, HYAL2, ICOS, IFNA6, IKBKB, IRF9, ITPR2, KAT2A, KCNQ2, KRAS, LBP, LCK, MAPDA, MAPK1, MAPK7, MAPK9, MDFI, MED17, MED19, MEF2A, MYO9B, NDUFA7, NFE2L2, NFYC, NGF, NOS2, NRAS, NUP42, OR10G7, OR10G9, OR5AS1, PABPC1, PCK1, PLCB2, PNPLA3, POLR2K, PPARG, PPP2CA, PPP2CB, PPP2R2D, PPP3CC, PRKAG3, PROX1, PSMA3, PSMA7, PSMB1, PSMB4, PSMB5, PSMB8, PTPN1, PTPN2, RAC1, RELN, RHOV, RPL18A, RPL32, RPLP2, RPS6KA6, S100A4, SEC24C, SEC61B, SEH1L, SERPINB3, SHC2, SLC8A1, SMPD2, SMURF2, SOCS1, SOCS3, SPSB4, SRC, STAT1, STAT3, TGFB3, THOC3, TIMM9, TLR6, TRA, TRH, TRPC1, YWHAG

Column: 41467_2024_48953_MOESM6_ESM.xlsx-Table_S3-5-Unnamed_105
Genes (136): ACACB, ADAM17, ADRA1D, ATP5MC1, BBC3, BGLAP, BLNK, CABLES2, CAMK2D, CBL, CCL19, CCL3L3, CD36, CDC40, CDC45, CDK4, CDKN1B, CHMP4C, CHUK, CLDN5, CLTB, CLTC, COL11A1, COL4A5, COP1, CX3CL1, CXCR4, CYP7B1, DDX11, DGKH, EIF4B, ELL, FADD, FCGR3B, FHL2, FMO3, FOS, FPR2, FURIN, GABRA2, GBA1, GNA13, GNG12, GPI, GPR32, GSTO1, H2AZ2, HEXA, HLA-DQA1, HNRNPAB, HRAS, HSD11B1, IDE, IFNA5, IKBKG, IL20, IL4R, IL6ST, ILF2, IQGAP2, IRF6, ITGAL, ITGB2, ITPR1, JAK2, KLK7, KRAS, L2HGDH, MAP4K2, MAPK1, MAPK6, MAPK8, MED16, MEF2D, MGLL, MKNK1, MTNR1B, NAGLU, NDST4, NDUFA6, NKX6-1, NLGN4X, NUP188, OR10G6, OR10G8, OR2T8, PAK2, PANX2, PDE4B, PDE4C, PDPK1, PIGV, POLR2L, PPP2R2C, PRKAG1, PSMA1, PSMA4, PSMA6, PSMB1, PSMB2, PSMB5, PTH2R, PTX3, PYGB, RALGDS, RAMP2, RAPGEF1, RHAG, RPL35, RPLP1, RPS27A, RPS6KA1, RPS6KA6, SEC24B, SHC1, SLC16A1, SLC8A2, SMPD2, SMURF1, SNRNP40, SOCS1, SPCS3, SSBP1, STAB2, STAT1, TGFB2, TIAM1, TLR5, TPTE2, TRAM1, TRIB3, TTC5, WEE1, WNT7A, YWHAE, ZNF30

Column: 41467_2024_48953_MOESM6_ESM.xlsx-Table_S3-5-Unnamed_106
Genes (134): ADRB3, AGPAT4, AKR1C3, ARG1, ATP6V1G1, BBC3, BRPF3, CAMK2A, CAP1, CASP3, CASP4, CASP6, CAV1, CCL17, CCL5, CCND3, CDC42, CDK2, CHMP4B, CKB, CLDN4, CLTA, CMPK1, CNGA4, COL4A4, CSNK1G1, CTTN, CUX1, CXCL13, DOK1, DYNC1I2, DYNLL1, ECEL1, F10, FH, FOS, FPR1, FYN, GNAI2, GNGT1, GPR4, GRK2, GTF2F2, H3C15, HBEGF, HDAC2, HEXA, HEXB, HMGCR, HNRNPA2B1, HRAS, HYAL2, IFNA8, IL1B, INS, IRF7, ITGB1, ITPR1, KCNJ6, LNX1, LUC7L3, MAP4K1, MAPK4, MAPK7, MCM8, MED13, MEF2A, NDST4, NDUFA5, NDUFB2, NEGR1, NFIA, NOS2, NUP35, OAZ1, OR10G9, OR2T7, P2RY10, PAK1, PDCD2, PDPK1, PIGU, PIK3R5, PLCB3, POLH, PPARA, PPIL2, PPP2R2A, PRLR, PSMA2, PSMA4, PSMA5, PSMA7, PSMB2, PSMB6, PTAFR, PTGIS, PYGL, RARB, RBM8A, RGS18, RICTOR, RIPK1, RPL34, RPS27A, RPS6KA1, RPS6KA3, SAR1A, SEMA6D, SIPA1, SLC25A27, SLC29A1, SLC8A3, SMPD1, SOCS3, SOS2, SPCS2, SRC, STAT3, SULT1B1, SYVN1, TAOK2, TIAM2, TLR4, TRAM1, TSHR, U2SURP, UBE2E2, UBE2Q2, UGT2B17, URAD, WNT8B, XPO1, YWHAB
